Paper: PMC10641274 (part 1 of 2)
Gene lists read by software from the paper's tables and supplementary files (Rummagene). Names were converted to human gene symbols, whatever the organism studied; row order is not kept.

Column: mmc2.xlsx-FOXK1_Untreated-ENSEMBL
Caption: Multimedia component 2
Genes (546): SPOCK2, KIF3B, CRYL1, LRMDA, TBC1D8, H2AC17, NDUFS8, ADAP1, HEG1, LIPG, UBE2I, GSN, ST6GAL1, SLBP, DDX27, SNX30, ARSG, IL1R2, FAXDC2, TXNL4A, ZNF709, SREBF1, TBX4, HECTD1, DAB2, YAF2, C8A, LITAF, PPP1CB, CCDC90B, CHMP4C, APOH, SPATS2L, RANBP9, ARMC5, ILRUN, RNF43, NACA, SRSF6, HAAO, LRP1, ACOX1, HSBP1, CHD7, EMP2, MRPS18A, PACSIN2, GABRR3, TGFBR3, LSM14A, CSNK1G3, GNA12, WWOX, DYNLL2, UBIAD1, PIK3CA, ORMDL3, BTAF1, G6PC1, KIAA0930, NUTF2, CHD2, ERBB3, LSM14B, DDX3X, DCDC2, ARFGAP1, CCNI, TYW5, KCTD10, ATP13A1, FAM13C, MRPL45, MRPL1, HMGA2, AP2A1, PTPN23, PLEKHB2, SGMS1, ITGB1BP1, ZFAND5, ATP6V0E1, ZFP36L1, IPO8, SEMA4C, MCF2L, RPRML, LZTS2, PXN, PIP4K2B, ACOT12, NR3C2, LAP3, GTF2I, CHAMP1, NT5C2, MAEA, EGLN2, KLF10, GDPD5, EEF1AKMT3, METTL21A, RGS12, DNAJB1, ATP1B2, CYTH1, ARSB, LLGL2, ST3GAL1, TRAF4, FOXO1, TRANK1, HIVEP1, TBX3, ZBTB2, ARFGEF2, IFIT1B, MPC2, CLDN11, PPP1R15B, MBD6, PGPEP1L, SOX5, PATJ, ROGDI, ARHGAP17, MET, CALM1, RNGTT, WIPI1, ARID3B, CDK14, GANC, TUBB, ADCY7, ZNF22, SMIM19, CBX4, SEC14L1, PTPRK, RAB30, C9orf43, PLXDC2, SLC26A1, TRMO, STAC2, ZNF487, GLUD1, CDKN3, MYCBP, CAPZA2, PDZK1IP1, TAT, TMPRSS6, MRGPRF, RNF167, BBIP1, PRCC, TULP4, LDLRAD4, SLC66A1, LIAS, POLRMT, HIVEP2, SERPINA1, FOXN2, MPP1, CBFA2T2, POLR3H, ACSF2, ZNF608, SNCA, ADK, PLPP3, SELENOS, DIDO1, HSD17B2, TBC1D16, PHKG2, ZNF787, FTL, GLT8D1, APOC1, ATL2, PLCB1, SRF, ZBTB48, MYO1B, CTDSP1, NTAN1, KMT5B, CPEB4, POFUT1, ITGB5, IL12A, HMGB1, KDM8, INPP5K, FHIT, CCNY, KLF9, ADGRG6, ZFP36L2, TIPRL, NFYC, REV1, SERTAD2, STC2, CCDC163, ITPA, HINT3, LRRK1, IRF2BPL, SLC22A23, SLC2A4, RAPGEF6, ELMOD2, BCKDHA, SDF2, POU5F1B, UBR7, EIF2AK1, ICE1, TMEM9, NUDT16L1, WFS1, TJP2, PPM1B, FOXP4, ZSCAN21, GSE1, IRF2, YME1L1, TRAPPC9, KLHL33, DNAAF5, PPARD, PHLPP1, BBS9, FAAP100, RRAS, TIAM2, TXNDC9, DCP2, TECR, DUSP16, XRCC4, CCNE1, HLA-E, CDK3, ARIH1, RAD23B, ARHGEF26, NUDCD3, ZC3H8, AHNAK, MYL12A, BET1L, AMD1, PHF3, FAM222A, ATG4B, NAV2, DOK4, TNFSF10, ARHGAP18, MRNIP, RASIP1, WDR27, KIAA1217, CASD1, HEY1, NEMP1, ABCG5, CRTC1, BSN, USP19, TEX14, RMI2, KIAA0232, AHSG, EIF3B, TTC19, KNSTRN, TMT1A, PLEKHH3, RNF139, VPS13D, NAP1L4, AGPS, RAPGEF1, KTI12, PROCA1, HECA, EIF4EBP2, TRPM3, PLEKHB1, MGST2, TMEM143, VPS54, UTRN, ACAA1, TXNDC12, H2AC6, DCAF8, RILP, TMEM212, POLR3C, UBAP1, MAG, SFXN3, SMAD9, USP7, TMEM192, EGR1, CNNM4, SFPQ, LRRC37B, HMGN4, PRKCZ, SUSD1, TOB1, BACH1, TRIM24, TFEB, CCDC85C, ABHD2, UPF1, GPR3, IL17REL, SRGN, SPCS3, CADM4, MRPS23, CLEC4F, NEMF, SLC44A5, HS1BP3, EPB41, FSCB, NMRAL1, XBP1, NCOR1, ASPSCR1, SMIM12, FRY, BANP, RNF122, PCF11, SFRP1, UBE3C, MED1, PPM1D, ALCAM, PTP4A1, KHDRBS3, TRAFD1, EPOP, PROS1, YPEL2, MTERF3, GREB1, SDC4, ENO2, FAM76A, KANK1, POLD4, PIK3CB, ATP6V0C, EBLN2, PEX10, NCOR2, ARL15, RABGAP1L, PALM3, ZNF596, ENPP1, ACKR2, TRAM2, SARDH, B4GALT1, PRKAB2, FGGY, SPRED2, UBE4B, ZMIZ1, TIA1, KRABD4, DHRS13, WASL, STK39, HPD, SEPTIN10, GPSM3, ASPA, NDUFS6, ORAI1, SPEN, ZZEF1, KCNK9, PRXL2B, RMND1, CFDP1, CDC25B, GPX4, EIF2S2, NTN4, PRPSAP1, PDXDC1, NBEA, TFPI, KDM2A, AK9, DENND1A, CREBZF, TGFA, IFT140, SKIDA1, SRXN1, HDAC5, HPN, LOXL2, TFB1M, FAM20A, HSDL1, GALE, BTN3A1, SLC7A6, PARP4, ALOX15, SLC25A12, SNX25, PROX1, SEC61B, MTHFS, DAPK1, KIAA1671, RNF19B, THUMPD3, EXOC4, ADGRV1, IGF1R, BCL7B, PDK2, MLF1, CCR7, LETMD1, RBM20, SCAMP1, PLEKHA5, LRP5, AARS2, LYG1, FOXJ3, MRPL38, MAP3K4, GGA3, GLG1, PCYT2, CNTRL, ADAM17, FBXW2, CPN1, NR3C1, CACNB4, PAN3, RHD, PAQR8, RARA, KHDC4, ITGA2, TLE3, MYCN, ATXN7L3, SIN3A, SEC11C, STPG4, BPHL, COQ5, STXBP6, EARS2, SF3B6, KIF1B, FBXO31, FAM110B, HECTD4, WNT10A, C12orf76, FANCA, ZNF233, CYP3A4, KALRN, GNL1, COBLL1, DNAJC5, DTWD2, HSPB1, MRPL48, CIDEB, ZNF92, USP25, JTB, CRY1, EPN1, YWHAZ, PPP4R2, DCBLD1, CIPC, BRAF, LASP1, RHBDF2, ZDHHC24, PLA2G1B, GRAMD4, TARS2, ZBTB44, TAF5L, IL17F, CCDC112, JAK1, BRD3, C20orf204, TMEM86B, SAP30, FEM1B, RHOU, ACSM1, MTCL2, MRPS12, DUSP14, SCD, MACO1, CSTPP1, DIPK2A, RALY, MAP1LC3B2, ALB, GPR160, AGT, ESRP2, KANSL3, SSUH2, ABCC4, STAT3, MPHOSPH8, PDIA4

Column: mmc2.xlsx-FOXK1_Untreated-SYMBOL
Caption: Multimedia component 2
Genes (548): POLR3H, CCNI, UBE4B, POU5F1B, NACA, TFEB, PROX1, ZNF709, TMT1A, RANBP9, FBXO31, ZC3H8, TMEM143, PALM3, FAM76A, MRNIP, TULP4, ROGDI, MRPL1, COBLL1, TMEM86B, IL17REL, GLT8D1, CALM1, SPRED2, PDIA4, LAP3, KIF3B, IFIT1B, ZDHHC24, PPM1B, INPP5K, SRGN, DCAF8, PRCC, CCNY, CHD2, ZBTB48, DCP2, EIF2AK1, RAPGEF1, GALE, DOK4, TBC1D16, KTI12, GPR160, SLC44A5, NCOR1, ELMOD2, ZZEF1, SPCS3, ACOT12, APOH, PHF3, CRTC1, ABHD2, MAEA, FOXO1, DCBLD1, RGS12, UBAP1, TGFBR3, EXOC4, IPO8, PRKAB2, RMI2, CCDC85C, DAB2, LOXL2, DNAJB1, FAM13C, ZNF608, FAM222A, HEG1, PLCB1, ALCAM, UPF1, SF3B6, ZSCAN21, SEMA4C, TMEM212, GDPD5, MRPS23, PACSIN2, ZNF487, XRCC4, REV1, MRPL45, CNTRL, ASPSCR1, PLPP3, PROS1, KMT5B, PRPSAP1, MYCN, BCL7B, ADGRV1, EBLN2, BCKDHA, DIDO1, HPN, DUSP14, CYP3A4, RMND1, KLHL33, BTAF1, TBX3, NT5C2, CHAMP1, SRSF6, HSDL1, ATP6V0C, DHRS13, HOMEZ, CHD7, PGPEP1L, PRXL2B, CPN1, SLC7A6, GPR3, SRF, PHLPP1, PLEKHA5, SNX30, EMP2, H2AC6, IL17F, SLC22A23, ORAI1, GANC, XBP1, BPHL, DENND1A, NTAN1, NCOR2, ADCY7, SFXN3, GREB1, ARHGAP17, NDUFS8, DDX3X, LRRC37B, EIF4EBP2, MPC2, ITGB1BP1, SELENOS, FAM110B, MAG, STC2, EEF1AKMT3, USP7, WFS1, PLEKHH3, PARP4, CCDC163, ACOX1, SCAMP1, ABCC4, NBEA, KIAA1671, ARHGAP18, ALB, SMIM12, ARIH1, STAC2, PAQR8, ZNF92, ZFP36L2, ADAM17, SNX25, IRF2BPL, SMIM19, BBIP1, CFDP1, NUTF2, POLR3C, AP2A1, SGMS1, MTERF3, AHNAK, TMPRSS6, NEMP1, CSNK1G3, LRRK1, MRGPRF, SEC11C, PIK3CA, RNF167, PDK2, LDLRAD4, C12orf76, HLA-E, MRPS12, RNF43, ABCG5, KCTD10, THUMPD3, ARSB, RILP, HIVEP1, TTC19, ARSG, ZFAND5, SNCA, ICE1, SERPINA1, NEMF, SLC26A1, SLC25A12, MYCBP, GABRR3, TIAM2, RABGAP1L, FGGY, PLA2G1B, HIVEP2, SUSD1, FHIT, CDK3, ATP13A1, GSN, DUSP16, ILRUN, EIF3B, ADGRG6, ACSF2, UBE3C, GSE1, TRMO, ARHGEF26, TFB1M, KANSL3, ARL15, RASIP1, CACNB4, ZNF22, HEY1, MRPL48, GTF2I, ARMC5, PRKCZ, SEC14L1, SAP30, KANK1, KDM2A, SRXN1, DAPK1, MPP1, PDXDC1, TRIM24, GPX4, ZFP36L1, AMD1, CIPC, EGLN2, RAD23B, SDF2, RNGTT, SKIDA1, TARS2, LSM14A, G6PC1, KIAA0232, POLRMT, AGT, NR3C1, PPM1D, EIF2S2, WNT10A, CRY1, WDR27, HMGN4, RNF122, ORMDL3, GPSM3, MLF1, TBC1D8, CRYL1, PCF11, TXNDC12, ZBTB2, ENPP1, LSM14B, FAM20A, CPEB4, KALRN, AGPS, ATXN7L3, H2AC17, ALOX15, BTN3A1, MAP1LC3B2, STPG4, IGF1R, PIK3CB, ACAA1, KHDRBS3, ZNF596, ATG4B, BRD3, USP25, NMRAL1, PEX10, IFT140, FOXN2, HAAO, ACKR2, EGR1, HECTD4, PLEKHB2, MRPL38, MBD6, LRMDA, HECA, EPN1, PPP1R15B, TECR, SFPQ, LIAS, TAT, CLEC4F, RALY, PPP4R2, TAF5L, ST6GAL1, NR3C2, SEC61B, KRABD4, LRP5, MET, FRY, DYNLL2, DTWD2, ITGA2, IL1R2, TFPI, FOXJ3, PCYT2, ARFGEF2, NUDT16L1, MED1, ENO2, FEM1B, HINT3, HECTD1, C8A, DCDC2, GLG1, STK39, PHKG2, WIPI1, RAPGEF6, CNNM4, MTHFS, FAXDC2, YME1L1, ARID3B, LLGL2, BSN, PROCA1, CDKN3, SOX5, ACSM1, TEX14, CLDN11, MRPS18A, BBS9, SIN3A, SLC66A1, TRAF4, KDM8, DDX27, SDC4, SLBP, CBX4, STXBP6, VPS54, USP19, UBE2I, RNF19B, KLHL23, TRAFD1, ITPA, CCR7, EPOP, CTDSP1, COQ5, SLC2A4, CDC25B, UBIAD1, FTL, CAPZA2, EPB41, TRAPPC9, DNAJC5, RBM20, CCDC112, BANP, STAT3, BRAF, ADK, ZBTB44, PPARD, HMGA2, AK9, YPEL2, JTB, WWOX, MACO1, LITAF, TRPM3, POLD4, RNF139, SPEN, FANCA, HSBP1, WASL, TOB1, KIAA0930, NDUFS6, BET1L, YWHAZ, MAP3K4, DNAAF5, MYO1B, KHDC4, SPATS2L, CASD1, TXNDC9, IL12A, CDK14, TRANK1, RHBDF2, C9orf43, SERTAD2, EARS2, AHSG, PPP1CB, GGA3, SCD, RARA, CCDC90B, CADM4, ASPA, MCF2L, ZNF233, CIDEB, PLEKHB1, SREBF1, GLUD1, GNA12, TNFSF10, FAAP100, PXN, PTP4A1, KCNK9, CSTPP1, BACH1, FBXW2, SFRP1, KNSTRN, MPHOSPH8, ARFGAP1, DIPK2A, CBFA2T2, RPRML, KIAA1217, HDAC5, CREBZF, LYG1, TMEM9, C20orf204, ERBB3, POFUT1, TLE3, HSPB1, MTCL2, GNL1, HPD, CCNE1, METTL21A, RRAS, HMGB1, LETMD1, PAN3, HS1BP3, ST3GAL1, MGST2, NTN4, TYW5, SARDH, TIPRL, FSCB, SSUH2, PTPN23, APOC1, LIPG, YAF2, RHD, LZTS2, LASP1, TIA1, PIP4K2B, ZNF787, RHOU, PATJ, TXNL4A, TRAM2, KIF1B, TJP2, LRP1, NUDCD3, ADAP1, FOXP4, TUBB, UTRN, ESRP2, TGFA, PDZK1IP1, TBX4, KLF10, NAP1L4, SEPTIN10, TMEM192, ATP6V0E1, HSD17B2, GRAMD4, RAB30, IRF2, NAV2, SPOCK2, PLXDC2, PTPRK, ATP1B2, B4GALT1, ATL2, ITGB5, SMAD9, VPS13D, AARS2, ZMIZ1, JAK1, CHMP4C, CYTH1, NFYC, UBR7, KLF9, MYL12A

Column: mmc2.xlsx-FOXK1_Insulin-ENSEMBL
Caption: Multimedia component 2
Genes (1841): TMEM68, PPP2R5A, CAPN9, GPX2, ZNF618, KCNK9, ZNF2, RAD18, CPXCR1, MRPL53, YKT6, PDHX, PLAAT2, MRPS15, TCF7L1, TIMM50, ABCB9, MYADM, SCML4, ALPK2, RASSF10, TMEM106B, WASHC4, SPATS2L, USP33, C10orf88, PRKAB1, CEP89, CDIN1, INO80C, CLN8, SOD1, ACOX2, MRGPRX3, FNDC3A, RANBP9, DHCR7, ZNF500, GLCE, POLR2M, ARID1A, CKS1B, PFAS, CCDC57, UBXN4, ECE1, PCCA, POP4, VPS54, INHBB, LYSET, SYCP2L, ZNRF4, KCNH6, ENPP7, AGTR1, DLC1, RTN4RL1, CD28, BCL2L1, DUSP6, MAGOHB, CTDNEP1, SLC12A6, ARRB2, RAD51B, CELSR3, WDR4, GLRX5, PHB1, STRN, C18orf63, CISH, UROS, GOLIM4, MNT, YAP1, EEPD1, PEAK1, ABCD3, POLI, SMAP2, AK2, KDM3A, UBAC1, FUT9, GTSF1L, ZNF516, ENSA, GRB2, MGAT4A, SLC25A40, ABCC1, DPYSL2, SLC12A7, TMSB10, ENC1, TOX3, ALDH4A1, PTPRA, PEX12, MARCHF3, PIGP, MTRR, PAQR8, PMF1-BGLAP, PPIA, ALDOA, PEX39, CFL1, ID1, COX7A2L, MROH8, GUCA2A, TAB3, FAM117B, MPP7, PAICS, MIEF1, B9D1, ATP9A, SUMF1, SKA3, SURF6, SEC61B, TBC1D14, DFFA, RPL19, STT3B, CPLX2, SERPINB1, ADRA1D, APMAP, SERPINA7, CHST3, LYRM4, RXRA, COBL, ZFTRAF1, EEFSEC, TCP11L2, SDC4, GNAI1, STX1B, DPP9, ZNRF3, PROCA1, DARS1, PHF1, MCM10, TRAPPC9, LHFPL7, ZCCHC14, ACOT9, EIF5B, SULF2, SECISBP2, TMEM87B, MAST4, CFAP20DC, BCL2L2-PABPN1, BARD1, PLB1, ASPM, SLC30A5, SORL1, BAG2, USP42, FAM120AOS, EED, GOLGA1, MAPK3, USF3, EXOSC3, SLC2A1, SMTN, EXOC2, NR2C1, RTRAF, ERMP1, MAB21L3, GKAP1, MRPL33, BLM, SNIP1, TADA1, PROZ, AFDN, BBS12, NFE2L1, MACROD2, RNGTT, SKA1, TRIM50, IGLL1, TRAK1, C3, UBE2V2, PSMG4, H2AC8, RNF157, NPRL2, ELF1, CST3, EGFL7, SYT13, HABP4, SLC38A3, PPP2R1B, SCGN, CEP250, PPIP5K2, MED27, ZNF615, DHX15, LNP1, BOD1, DUSP1, MEX3C, ERV3-1, SULT2A1, CDC25A, RASL11B, ASCC2, WARS2, USP12, SNX10, FAM20A, CIMIP5, METTL8, ACSS3, VEGFB, DVL3, USP5, UNC13D, SLC30A7, SPATA17, SCFD2, P2RX7, DDIAS, ZNF445, TTLL2, KCNC3, HEXB, CHID1, CCNA2, NUCLEOLIN, PLXNB1, GLRX2, LECT2, MYH9, SLC39A11, FTSJ3, TRIB1, ASPSCR1, KLHL14, EIF2B2, DCTD, SACM1L, ABITRAM, SPRY1, ZNF367, GATAD2A, PDE9A, DAPK1, ARHGEF10L, FILIP1L, CP, NEU1, LRCH1, ORC3, HERC3, CBR4, ID2, FARP2, MYBL2, CDK14, PPP4R2, GRWD1, SLC4A2, GLRX, LHPP, SPTBN1, RIMS1, GMNN, MIGA2, S1PR1, SCLT1, PSMA3, CHKA, GATA4, ANP32E, GMPPB, TVP23B, TGIF2, CPE, SLC71A2, RNF144A, RCAN1, NR4A2, TTL, AJUBA, UBE2W, GADD45G, ZNF331, PRDM2, WDR91, MED13, NDUFC2-KCTD14, WWOX, FYRD1, TRIP13, ANAPC10, HDAC6, SLC7A2, SDHAF1, RPS24, PLEKHO1, BCAT1, CHMP1B, RELN, PANX1, EGFR, B4GALT1, PLIN2, CAMK2N1, ZBED11, RPS6KB2, DDX24, AKTIP, LDHD, ADRB3, PDE12, BCAR1, HAPSTR1, ESYT3, TAX1BP1, WBP4, C8B, RAB10, ULK4, HYPK, SEPTIN10, TXNDC17, KLHL20, GTPBP3, PTPN3, LARS1, EPHA2, TTLL11, TRMT2A, SLC25A46, TMEM263, CWC22, LRIF1, CMIP, TBX2, C4BPA, TBCE, SYNE1, SPRED2, SAFB, PTHLH, MRPS10, ING1, MYO16, ZNF587, CCDC40, L3MBTL1, PLCXD2, GAK, ISM2, GNE, TULP3, PBRM1, ST14, IFIH1, PEPD, TIGD4, PBX1, SUPT3H, SRRT, TLCD4, TTC39B, MCCC2, TAOK3, WDR11, GNGT2, ETFRF1, BLOC1S4, PRC1, SUV39H1, KLHL36, PDE5A, RAB4A, PLPP3, TIMP2, KIF12, H2AC15, GDAP2, CTSB, UFC1, CDK5RAP2, TRAPPC2, FAM20C, UBE2E3, MAGI1, TMBIM1, COX18, RPL24, FANCF, MRPL3, PIGZ, IFRD2, ZSCAN22, NIFK, B3GNT3, NAXD, ZNF563, CYTH1, CARS2, EDA, DDR1, S100PBP, SORBS1, TTLL4, TBC1D16, BARX2, ABHD15, NAV2, PHAF1, ZNF585B, HILPDA, KANSL3, PTPRG, ZNF441, PLEKHH3, RASSF1, BUB1B, RHOBTB1, MARVELD2, IBA57, NADK, ANKRD55, CRIM1, ESS2, NEK10, MSMO1, LNPK, TECPR1, UBE2T, NDOR1, LPCAT2, UQCC6, ITGB6, RAI1, ARRDC2, DDX23, ANGEL1, SEMA4C, NUP210, SNX29, ZNF213, TERF1, CITED4, SLC25A51, DOP1B, PPM1A, SEPTIN9, ADGRD1, LGR4, WDR18, NFKBIZ, SMIM11, UGP2, NEURL1, MEMO1, CCNF, TNFAIP8, LRFN2, RRP15, PBXIP1, URM1, NAT9, AKAP8L, DARS2, SLC45A1, CYP2A6, ZNF451, DHDDS, SMARCA2, ZNF410, SLC49A4, HMGB1, CRYBB3, ANKRD1, TSLIG3B, SOBP, PPP6R3, GCNT2, PHLDA1, HK2, MTMR7, UBN1, CALCRL, FAU, ARL4A, ATP8B1, MED30, MIF, FGGY, CSF1, SPPL3, AKAP14, POLR1B, BMS1, SIAH2, RANBP3, DMXL1, PLXNA2, SKI, ATG4A, MRTFA, ELAPOR2, CLCN3, KLHDC10, MRPL21, CDC42, WDFY1, CYREN, MTCH1, RABL3, GNG7, GEMIN8, MED9, CPT1A, ORC6, KLC1, KLF3, CDC5L, CACNA1H, PIK3AP1, PARP11, ALDOB, NOX3, RFC3, CDKL5, ABCF2, ANAPC1, ELP1, ACTR3C, UBR5, ENKUR, NTN4, KLF6, RPF1, TRIM24, FAM193B, DEPDC1, USP14, THOC1, AMZ2, TNFAIP3, FBRSL1, HYCC2, KIF2C, DNAJC27, CLU, HIF1A, CCDC85C, SLC38A2, AOPEP, ARID1B, TMEM51, MBNL2, TBPL1, APPL2, GTF2F2, KLHL35, SORT1, NUAK1, KHSRP, TMEM170A, HMOX1, SERPINA3, FBN3, MFF, USP1, DERL1, SLC26A3, PYGL, KIAA0408, ZRANB1, PSMD12, SLIT1, ARL4C, CACFD1, UBXN6, PON2, ZSCAN12, UBXN2B, ZNF311, AIFM3, CCDC77, SPAG9, MTR, FLNB, SRCIN1, HERPUD1, HAAO, NOS1AP, TAB2, PDCD7, TLE5, CDRT4, LYZL2, ALDH1A2, RRAGA, KDM5C, RNF39, ALDH18A1, RAD9A, TRAPPC12, ABTB3, EIF2S3, EGR3, VSNL1, ATOSA, TM2D2, GSTA2, FAM91A1, ZNF644, PCIF1, RPL37A, FASN, DNAH1, MEGF8, KLHL21, NUP35, AHCYL2, IGFBP3, PAPOLA, UNC13C, PRM1, CCNT2, HMBOX1, SHOC2, PMVK, ZNF416, RHPN2, MBTPS1, ARRDC3, UNC93B1, DSG4, ID3, PTPN13, THUMPD1, SCPEP1, ZSCAN5A, RPH3AL, CBX4, NAA20, MAP3K9, PER1, MACO1, SKP1, ELFN2, ATP6V0B, BTBD16, ADPRS, NCOA4, INPP5F, MBP, STAG1, RGS12, ASXL2, ANGPTL4, DST, JAML, FANK1, DYNLRB2, PCSK6, HIBCH, RELL1, GBF1, TCEA2, FOXA2, SLC7A11, YAF2, EXOSC4, DDIT4, NEMP2, GALE, RPS27, SCAND3, TMOD3, CR1L, RTKN2, SLC9D1, LCK, NUP54, UTRN, ADI1, PPP1R37, ZNF706, NAB2, CEBPA, VCP, SELENOP, PDE4B, CDK6, PPP6R1, UNC93A, DCTN4, CLUH, ZNF805, MCOLN1, STAT6, LRP5, MRPS23, ZDHHC14, TGOLN2, PPFIBP1, SCG5, FGD4, PLA2G2A, USP11, ZFP90, GPC6, ZBTB11, SYN3, SAXO2, ARHGAP26, NFE2, HS3ST5, FOCAD, C2orf72, BAP1, SORBS2, SSR1, CNNM2, NRARP, SPTLC3, NPAS2, DNAJB5, ZC2HC1A, AVPI1, ALDH5A1, ZNF33B, MYCN, NDUFS3, EIF2D, MED8, PLA2G2E, MVB12B, ZNF572, TTC7A, PURB, EPAS1, ZNF133, ZNHIT6, FCGRT, FOXJ3, PPL, BRD7, DYNC2I2, PXYLP1, KALRN, LMNB1, PSMB7, METTL23, FBXW9, RHOU, BLOC1S6, CDH1, DMTN, MTERF4, MYCL, TRIO, SLC30A3, ZNF638, TNRC6B, KIAA0232, FIBP, MDH2, MTSS2, ATP6V1C1, WDR26, TMEM170B, GEMIN7, SP110, TP53BP1, CHL1, MAP4K5, LSM7, CHCHD2, KIF16B, TMEM98, SLCO2B1, FLOT1, LMO7, MATCAP2, NKAIN1, ZNF565, SLC44A5, GTPBP1, PRPF38B, COG2, RFC4, AARS1, SYF2, ZNF775, ANAPC13, PELO, COA1, ACTN4, MIDEAS, RSRC1, ZDHHC12, UGT2B10, MAP3K3, UROC1, MAGI3, TBL1XR1, GLDC, AHDC1, LYRM1, TRAPPC4, SPOUT1, SARDH, FST, PIM1, CSMD1, MORN2, ARK2N, DPH1, UBALD1, EPHB4, PPIL1, TOMM6, CADM2, ZNF33A, SCRN1, PELI2, MRPS28, PRAG1, GRAMD2B, SH3BP4, BRPF1, RIPOR3, HUS1, CUEDC1, RPSA, NKD1, SYT10, RABGEF1, SSRP1, ADIPOR2, MTA2, SLC25A44, TMEM106A, PLA2G15, UBXN11, DLGAP5, FBXO36, RPL37, PRKAG2, KDF1, RPLP2, IPO8, GABARAP, RAP2B, NEIL3, PPTC7, FOXN3, TRIM31, JUNB, NSG1, SAMD4A, IFI6, ATN1, GLB1L, TRMT11, INCENP, SERPINA4, ETFB, CROCC, WRAP73, HARS2, UPF2, TTLL5, B4GALNT2, RAB11A, NDUFV1, KCTD14, GADD45B, PCDH20, RIDA, DNAH12, RNPC3, ORC1, EIF4G3, KPNA1, WAPL, EPS15, TPM3, CYB5D2, NDUFB1, SNAP23, CCNK, EEA1, OARD1, MTSS1, MRPL42, TXNDC12, AHCY, C5orf15, KIF11, SMAD9, SLC44A1, ZNF777, RHOF, ATP5MC3, SACK1D, MAGEF1, BCAP31, LYZL4, CCNH, CALR, CCND1, NOP58, NDUFA10, ZNF527, IRF1, STAT3, SHCBP1, ALLC, RNF138, CEP128, FKBP1A, MB21D2, CD164, OAZ2, ZHX2, FTSJ1, FAM161A, SLC35F6, SMG8, AIMP1, EXOC3L4, GON4L, TCAF1, LRRC17, KDM4C, TTBK1, PCGF1, DISC1, CA14, FANCE, TRIM15, A1BG, FAHD1, SDE2, GCA, FRAT2, TRIM47, EFR3A, SMAD3, AKAP13, EMC3, MYO18B, UCKL1, BCOR, GRTP1, NFIX, TLE1, PTCH1, COMMD9, CCDC9B, MLLT10, MOGS, XPO1, SQOR, PSMB2, GUF1, HELQ, ATP6V0D2, RPS9, PTGIS, PIM3, ARHGEF19, HS6ST1, ZBTB46, TASP1, SUSD1, AP1G1, LMF1, SMAD7, BTAF1, LATS2, CARS1, CHFR, LRIG1, UFM1, RWDD4, INO80D, MMP15, ANKRD12, ERCC2, SLC35B4, GORAB, TDP2, ZNF7, NEDD9, KIZ, ZC3H7A, SDHAF2, ITIH1, RBM15B, TBC1D8, HSPH1, UTP14A, TRIM42, RFWD3, CCNYL1, TXN2, TBC1D22A, GRK5, EMC8, NADK2, ADSS1, HMGCS1, ATAD2, M6PR, PCLAF, ZCCHC2, SMARCA1, HIF1AN, CEP131, KIF18B, CDKN1A, CCT4, UQCR11, PCK1, SAV1, CEMIP2, CCNB1IP1, SS18L2, SUFU, AKIRIN2, PDGFRB, EIF3M, MFSD1, CMTR2, TAT, SS18L1, SERPINA1, ABCG2, TRIM40, ZFX, GRB7, SRSF11, PARPBP, EPS8, DPAGT1, BDP1, MRRF, SWT1, MFSD8, COASY, STARD4, TXLNG, IL13, B3GAT3, NUAK2, BHLHE41, DNAJC14, MAS1, ATP5IF1, SLC31A1, JMJD4, KBTBD3, JAK1, IBTK, STAU1, LCORL, NFATC3, GLE1, NT5C2, USP25, RAB7A, SNX13, CCL16, CEBPZ, IRF2BP1, COX4I1, CD302, ADM, XKR9, ADAM19, OSBPL9, TTC8, CCN1, FOSB, DGAT1, STRAP, SLC39A13, NAGLU, SIKE1, HNRNPU, CTNND2, PPIH, PCGF2, C1orf210, PYGB, TTC3, NSRP1, BRINP2, STOML2, SRSF4, TMX4, RAPGEF6, ZFHX3, ZNHIT3, SLC35F5, CAPZA2, PSTK, CCDC59, DHRS2, ADAT2, TPP2, RBM20, RNF8, SECISBP2L, PPP1R21, SMARCAL1, TJP2, LMAN2L, HERC5, NCDN, MYL12B, CLN3, IRF2BPL, HS1BP3, MTDH, TRIM27, GPS2, AKAP8, PTPRF, MORC2, SYNE2, ADPGK, CDKAL1, YEATS4, DNAJC5, CCT8, CALD1, GGNBP2, ZNF23, IER3, TXNDC16, HADHB, DNAJC2, TMEM17, CIB1, EPN1, FAM194C, DKK1, TMBIM4, ZNF704, TGFBR2, COP1, BICRA, ZNF223, DPH3, SPHK1, LEAP2, IMMP1L, SLC38A6, ELF3, CRYAA, PLXNC1, CPN1, GLYATL3, BTF3, CAMKMT, NPNT, SLC25A45, ASAP2, TNFRSF19, ODC1, DDA1, RALGPS2, GDA, TIE1, EPS8L2, HS3ST3B1, NCAPG2, AUTS2, MCM4, DYDC2, BABAM1, SGTA, STAG2, IFT81, NUS1, FN3KRP, GANAB, TATDN2, ZNF875, XRRA1, MICALL2, FBXO25, VAV3, NUDT8, OXSM, TRAPPC8, ATP6V0A1, VAV2, ADD3, POC1B-GALNT4, PGAP2, KIAA1958, MDN1, GRPEL1, KDELR2, DNAJC24, THAP2, RFK, OAF, TESK1, ADCY7, DLGAP4, PTMA, LRRFIP1, PSD4, COMMD1, DHX8, RIPK2, SPRING1, ETS2, C9orf152, ARFGAP2, ATP2C1, MBTPS2, GUCA1B, ERMARD, ARMC9, ZNF443, FAM171A2, CLEC16A, UPK3A, CREB3L2, LLPH, NSUN6, HNRNPA1L2, PTDSS2, DCBLD1, MLEC, NABP1, IRX3, ATXN1, RAE1, DPF3, DOCK6, COPA, NHERF2, ABLIM1, CYB5B, SOWAHC, NFATC2, PNRC1, GRIK4, GLUL, DENND11, MMD, DDX41, ZRANB3, FAXDC2, PMM1, CAPZB, UMPS, ZNF461, AXIN2, CHRNB3, NRAS, HDAC8, RBPJ, MFAP1, RABGAP1L, STOM, C9orf43, REG3G, BCS1L, DACT2, FAM47E, CPNE5, SAT2, VWA1, HPCAL1, IDO2, LYZL1, IPO7, SPDYC, F11R, TMEM126A, FMO5, FDX1, NOL10, CERS6, LTAP1, BTRC, CANX, SLC19A2, UBAP1, TACC2, HECTD1, SDHAF3, TMEM97, ENGASE, EEF2KMT, STARD3NL, PARP2, MOCS3, TBCCD1, GOT2, FOXP1, ANXA2, GRAMD4, TMEM191C, MYOM3, PRR14, TRAPPC6B, ABCC5, ZC3HAV1, SLC29A3, CDX2, UBR4, GLOD5, RPL31, RNF114, DHRS3, PLEKHM3, FBXW2, ADAM9, MAN1A1, RBM33, NDUFA7, CSNK1G1, GTPBP4, TECTB, RBSN, KRABD4, SRRM3, SCAF11, TFEC, ERLIN2, MIB1, MGAT1, ACSL4, NABP2, VDAC2, ZBTB10, PACRGL, STX16, RPS2, TGM2, USP48, IGF2BP3, ZFP64, TRAF2, FBXO11, MRPL9, IGFBPL1, G3BP1, ZNF24, SCNN1A, LAPTM4A, MLLT6, CLDN14, ST6GAL1, EMP2, PKN2, HNF1B, PROX1, GSTO1, FBXO31, MAPK13, GLB1, RNF43, TRMO, FOXA1, SLC6A4, CUX1, COX7A2, LENG8, KNL1, LPP, LANCL1, TP73, TULP4, TNFRSF11A, MAPKAP1, TTR, ART4, GFM1, RAB3GAP1, PSTPIP2, MRPL32, DENND3, CYP2U1, DUSP16, SNX31, TBCD, XBP1, TYW5, GOLGA7, CCP110, PCDH1, PALB2, TBC1D19, PSMD1, SAMM50, OMP, FOXO1, RBM19, PSMA1, ZSCAN25, PIAS1, POT1, NHSL1, SPATA33, TRIM56, SPPL2B, ELL, CDV3, MBNL3, DDX39A, VPS33A, TBC1D31, JARID2, TBX15, MAPK14, FKBP1B, ACOT12, ANKRD46, LHFPL2, SLC22A23, AGGF1, FNDC3B, PPRC1, UBE2H, TRIM28, TXNDC11, SH3BGRL2, FARSB, SLC13A3, CDS2, PRPF8, HMGCS2, MYOM1, PLAC8, DPRX, SLC7A1, KANSL1L, HSP90AB1, ARL5A, EMP3, TCF7L2, SPMIP2, FAT4, OAZ1, ALG14, ZNF287, DHCR24, PDCL3, SLC37A4, ARL15, DNPEP, C12orf76, MED21, ABHD12, APC, GLT1D1, LAMP1, CTIF, SURF1, SLC38A7, RHBDL3, RPL23A, ISOC2, GPT2, PPIF, ECD, COBLL1, HDAC5, MYBL1, SOX4, NBEAL1, CLK3, CNKSR3, TMEM181, STX11, IPPK, B4GALNT4, GDPD1, SKP2, SNTB1, CD68, ZNF362, MEIS1, MRPL36, CCDC15, SLC6A11, MAP3K13, PLCH1, BCAP29, EGLN2, DHFR2, ORMDL3, GBE1, SP140L, DNAAF3, KHK, NUDC, PARK7, NARS1, SIN3A, PRRT2, KRR1, SEMA7A, ACAD8, NCMAP, TMEM14C, IFNK, FBXW11, SERPINF1, WDR81, HSF2BP, MOSPD2, PHF20, DNAJC25-GNG10, CASP4, ZNF778, SKOR1, BUD13, BPI, LZIC, HLF, PLEC, NUDT9, TMEM132B, NXT1, NOC2L, PTPN12, POLR1F, AP4S1, CNOT8, PNPO, C5AR1, TTLL12, SOCS3, PTCHD4, SDC2, FEZ2, DOLPP1, ZNF790, ERP29, BCL7A, FZD5, ZMIZ1, HNF4A, MYBPHL, PARVA, BAIAP3, UPP1, DNM1L, TUBE1, PHF21A, MYG1, MARCKS, XPNPEP3, H1-0, LGR5, E2F3, IRF2BP2, PHF10, ARHGEF16, ACVR1B, SIRT6, UGT2B15, KLHL5, FGFR4, SH3GLB1, YWHAQ, GNL2, APOC3, CCDC117, HIPK1, ESCO1, HSPBP1, SLC1A7, CLPB, BAZ2B, AGBL3, GNA12, RUVBL1, ARG2, PRXL2B, OSR1, SORBS3, CTNND1, SMAD4, NOL11, TM9SF2, TACR1, PROKR2, ATP6V0E1, LRRC28, ZC3H18, PANK2, PCNX4, CHP1, PEMT, EDC3, TBL3, ZFYVE9, SGSM2, ZBTB49, B3GALT9, ATP11A, GSE1, ADAMTS9, CCR7, TM2D3, SLC5A9, CCDC159, ZNF511, AZIN1, ARHGAP21, ARHGEF7, BLTP2, EIPR1, BUB1, ABR, RBAK-RBAKDN, PDAP1, NMNAT1, MCM5, SLC35A5, MXI1, NES, SNRPF, GATC, CENPH, TRABD2B, HMCN1, LRRC8D, AHNAK, ARHGAP5, IMPA1, KLHDC1, HSD17B2, LARP1, MAP3K8, TCTN3, ACAA1, RNF13, PRKAA2, PIP4K2A, MPV17, ZKSCAN5, MAPK1IP1L, ZNF540, CNOT11, TMC7, IGF2BP2, EXT1, DNAH14, TSHZ2, KAZALD1, PES1, GARIN4, CMTR1, NBN, LURAP1L, ZNF684, MYLK, KIDINS220, ACTL6B, MAPRE2, MTO1, RPS21, ACVR2A, TXNL1, TRMT1, FKBP2, ST3GAL6, RNF34, SEC63, SLC30A1, ICOSLG, UTP18, ZFP62, CSNK1A1, COX16, RPS6KA3, MGAT2, TCAIM, ZNF217, LCAT, KCNC1, NR5A1, ALKBH3, AGAP1, ALB, CDC73, KMT2D, PRDX1, RAP1GAP, NEURL1B, ATG4B, IFIT1B, FIRRM, KHDRBS3, WASF3, FHL2, BUB3, ITIH3, ZNF750, PKDCC, BCCIP, POLRMT, SNX5, POLR1H, RSF1, ANKRD17, SQSTM1, NRIP1, ID4, IQSEC1, CCR8, SLC25A3, PDCD10, C2CD5, RPRD1A, STXBP6, CBX2, KDM5B, SLC23A2, BCDIN3D, SOCS2, GRM7, PPM1K, ZFP36L1, CAAP1, ZC3H3, STOML1, WWC2, FDFT1, WDR7, GNAL, KANK4, RBCK1, ZNF227, PSMD6, AIRIM, HDAC4, PCMT1, ZDHHC8, GUK1, ATOSB, C11orf58, ACTR1A, SBF2, FRAS1, XXYLT1, SPSB4, FTH1, KYAT1, CD37, PSMA5, HNRNPR, DLAT, DNAJB12, NR3C2, SMNDC1, BFSP2, IHH, KCTD20, RALB, GPR108, ENOPH1, YES1, CEACAM1, BRCA2, ITGA1, EVA1A, SYNCRIP, FAM3B, COPS9, CSNK1E, SNORC, ZNF92, PACSIN2, ZDHHC2, SELENOF, ACADM, ANAPC4, CNTRL, IMPACT, NDRG1, NRP1, CD46, CSNK1D, DCAF10, ITPKC, RBFOX2, SCAF8, DUS3L, TPCN1, DAAM1, GLA, SRF, TRNT1, NIPA2, FAT1, UGT2B7, MRPL15, CCZ1B, APOB, RPL38, ZBTB38, SLC25A15, CMA1, USP54, DNAJC10, IL4R, ADGRG6, FAM107B, TRA2A
